Paper: PMC5026456
Gene lists read by software from the paper's tables and supplementary files (Rummagene). Names were converted to human gene symbols, whatever the organism studied; row order is not kept.

Column: v1.xml-Table_3-Kinase
Genes (13): CASK, MAP4K1, NRK, OSR1, PAK2, PAK4, PAK5, STK10, STK25, STK26, STRADB, TSSK1B, TSSK6
